Paper: PMC12721884 (part 2 of 2)
Source: Rummagene, which extracts columns of genes from supplementary tables. Genes are given as human symbols even where the study used another organism, and not in the table's order.

Column: jci-136-194395-s124.xlsx-KPTN_tumor_vs_organoid_DOWN-Unnamed_0
Genes (2008): AACS, AARS1, AASDH, AASS, ABAT, ABCA2, ABCA3, ABCA5, ABCA7, ABCB6, ABCC1, ABCC2, ABCC3, ABHD10, ABHD18, ABHD6, ABI2, ABO, ABRAXAS1, ABTB3, ACACA, ACACB, ACAD10, ACAD11, ACADSB, ACAT1, ACBD7, ACCS, ACRBP, ACSL1, ACSL5, ACSS1, ACSS2, ACVR1C, ACVR2B, ADAM11, ADAM32, ADAMTS13, ADAMTS14, ADAMTS17, ADARB1, ADAT1, ADAT2, ADCY1, ADCY3, ADCY4, ADCY6, ADGRG2, ADGRG5, ADGRL1, ADHFE1, ADM2, ADORA2A, ADRB1, ADRB2, AFG2A, AGBL2, AGER, AGO3, AGO4, AGTPBP1, AHI1, AJUBA, AKAP11, AKAP3, AKNA, AKR1B1, AKR1E2, ALDH1L2, ALDH3A1, ALDH3A2, ALDH6A1, ALDH8A1, ALDOC, ALPK1, ALS2, ALS2CL, AMN1, AMOT, AMOTL2, AMT, ANGEL1, ANGPTL6, ANKDD1A, ANKH, ANKHD1, ANKHD1-EIF4EBP3, ANKRD1, ANKRD11, ANKRD12, ANKRD17, ANKRD18A, ANKRD18B, ANKRD23, ANKRD24, ANKRD26, ANKRD31, ANKRD33B, ANKRD34A, ANKZF1, ANLN, ANO5, ANO8, ANXA6, AOC2, AOC3, AP3M2, APBB3, APOOL, AQP3, AQP5, AQP6, AQP7, ARC, AREG, ARFGEF2, ARFGEF3, ARG2, ARGLU1, ARHGAP11B, ARHGAP19, ARHGAP24, ARHGAP29, ARHGAP32, ARHGAP33, ARHGAP40, ARHGAP44, ARHGAP6, ARHGEF10, ARHGEF2, ARHGEF26, ARHGEF38, ARID1A, ARID4B, ARID5B, ARK2C, ARL10, ARL5B, ARMCX2, ARMCX3, ARMH1, ARPIN, AS3MT, ASB4, ASCL2, ASH1L, ASIC1, ASIC3, ASMT, ASNS, ASPH, ASPHD1, ASPM, ASXL2, ATAD2, ATAD5, ATF2, ATF3, ATF7IP, ATF7IP2, ATG16L2, ATG2B, ATL2, ATM, ATP11B, ATP13A3, ATP1A3, ATP2A1, ATP2C2, ATP6V0E2, ATP6V1B1, ATP6V1C2, ATP6V1E2, ATP8B3, ATRX, ATXN2L, ATXN7, AUTS2, AVIL, AVL9, AXIN2, B3GALNT2, B3GNT4, B4GALNT4, B4GALT6, BACE1, BACE2, BAG2, BAIAP3, BAZ2A, BBS2, BBS7, BCAT1, BCL6, BCOR, BDP1, BEST1, BEX5, BHLHA15, BICRAL, BIRC6, BLMH, BLTP1, BLTP3A, BLTP3B, BMP2K, BMP8B, BNIP3, BNIPL, BOD1L1, BPIFB1, BPTF, BRAF, BRCA1, BRCA2, BRD10, BRICD5, BRME1, BRSK2, BRWD1, BRWD3, BSN, BTAF1, BTBD19, BTBD3, BTBD8, BUB1, BUB1B, C11orf65, C12orf56, C17orf107, C18orf54, C1QL4, C1orf162, C1orf226, C1orf56, C20orf204, C21orf58, C2orf92, C5, C6orf163, C9orf152, C9orf72, CA12, CABIN1, CACNA1F, CACNA2D3, CACNB4, CAD, CADPS, CALB2, CALCOCO1, CALCOCO2, CALML6, CALU, CAMK2D, CAPN6, CAPN8, CAPRIN2, CARF, CARMIL3, CARS1, CASP2, CASP8AP2, CASS4, CAVIN2, CBFA2T2, CBL, CBX5, CCDC110, CCDC13, CCDC14, CCDC154, CCDC163, CCDC169, CCDC169-SOHLH2, CCDC17, CCDC170, CCDC18, CCDC180, CCDC183, CCDC186, CCDC66, CCDC88A, CCK, CCL20, CCN5, CCNG1, CCNI, CCNL1, CCNL2, CCNT1, CCP110, CCSAP, CD164L2, CD22, CD46, CD96, CDAN1, CDC25B, CDC7, CDCA7, CDK1, CDK5RAP3, CDKL5, CDNF, CELF4, CELSR2, CELSR3, CEMIP, CENPE, CENPF, CENPI, CEP120, CEP128, CEP152, CEP164, CEP192, CEP250, CEP290, CEP295, CEP350, CEP41, CEP72, CEP76, CEP85, CEP85L, CEP97, CERS4, CERT1, CES4A, CFAP263, CFAP43, CFAP44, CFAP70, CFAP92, CFAP96, CFAP97, CGGBP1, CGNL1, CHAC1, CHAF1B, CHAMP1, CHD2, CHEK2, CHRD, CHRM3, CHST6, CHSY1, CIITA, CILP2, CIMIP2B, CIT, CKAP2L, CKAP5, CKMT2, CLCN3, CLCN4, CLCN6, CLDN18, CLDN2, CLDND1, CLGN, CLHC1, CLIC4, CLIP3, CLIP4, CLK2, CLPB, CLU, CMTM4, CMYA5, CNNM1, CNNM2, CNNM4, CNOT1, CNTF, CNTNAP1, COBL, COG3, COL11A2, COL27A1, COL5A3, COL9A3, COLGALT2, COQ8A, COXFA4L2, CP, CPAP, CPD, CPEB3, CPLANE1, CPOX, CPT1A, CPT1B, CPT1C, CPVL, CREB3L2, CREB5, CREBZF, CRELD1, CRISPLD2, CRTAP, CRYBG3, CRYGS, CSAD, CSGALNACT2, CSNK2A1, CSTA, CTBS, CTC1, CTDSPL, CTH, CUL9, CXCL2, CXCL3, CXCR4, CYB5R5, CYP1A1, CYP1B1, CYP2U1, CYP4F11, D2HGDH, DACT2, DARS1, DBF4B, DCAF1, DCAF4L1, DCAF7, DCAKD, DCHS1, DCLRE1A, DCP1A, DCST2, DDHD1, DDI2, DDIT3, DDIT4, DDN, DDX11, DDX17, DDX21, DENND11, DENND1C, DENND4A, DENND4B, DENND4C, DENND5A, DEPDC1, DERL3, DESI2, DGKD, DGKE, DHCR24, DHDH, DHRS2, DHTKD1, DIAPH2, DIP2A, DIPK1C, DLC1, DLG5, DLGAP5, DMBT1, DMGDH, DMTF1, DMXL2, DNA2, DNAH1, DNAH11, DNAH6, DNAJC27, DNASE1, DNHD1, DNM1, DNM3, DNMT1, DOC2A, DOC2B, DOCK5, DOCK9, DOP1B, DPF3, DPP10, DPP4, DPP8, DPYSL2, DPYSL4, DRP2, DUSP5, DUSP6, DXO, DYRK3, E2F7, E2F8, EBLN2, ECHDC3, ECT2, EDA, EDEM1, EDEM3, EDRF1, EEA1, EEF1A2, EEF2K, EFCAB13, EFEMP2, EFR3B, EGFR, EGR1, EGR2, EGR3, EHBP1, EHF, EID3, EIF3A, EIF4G3, EIF5A2, ELAPOR1, ELFN2, ELOVL4, ELOVL5, ELOVL6, ELP1, EMC1, EME1, EME2, EML5, EML6, EMSY, ENDOD1, ENGASE, ENO2, ENPP4, ENPP5, ENTPD1, ENTPD4, ENTREP1, EP300, EP400, EPB41, EPB41L2, EPB41L3, EPB41L4B, EPG5, EPHA2, EPHB3, EPM2AIP1, EPOP, EPOR, EPRS1, EPS15L1, ERCC6, EREG, ERFE, ERI2, ERICH2, ERMP1, ERN1, ERO1B, ESPL1, ETFDH, ETV3, ETV4, ETV5, EXOC6B, EXOC8, EXPH5, EZH1, FADS1, FAIM2, FAM110B, FAM133B, FAM135A, FAM161A, FAM169A, FAM194C, FAM219A, FAM234B, FAM241A, FAM43A, FAM53C, FAM81A, FAM89A, FAM8A1, FAN1, FANCA, FANCB, FANCD2, FAR1, FASN, FAT1, FBF1, FBLN7, FBXL16, FBXO41, FBXO43, FBXO44, FBXO48, FCAMR, FCMR, FER1L6, FERMT3, FFAR4, FGD1, FGF18, FGF19, FGF9, FGFR2, FHIP1A, FICD, FIGNL1, FITM2, FKBP5, FKTN, FMNL2, FMOD, FNBP1, FNBP4, FNDC3A, FNIP1, FNIP2, FOS, FOSB, FOXA2, FOXI1, FOXN2, FOXRED2, FPGT-TNNI3K, FRAS1, FREM2, FRMD5, FUT1, FUT8, FUT9, FYN, FYRD1, FZD3, FZD4, FZD9, G2E3, GABBR1, GABPB2, GAD1, GALNT13, GALNT5, GANAB, GARIN4, GASK1A, GATA2, GBA2, GBF1, GCAT, GCLC, GCNA, GDF15, GDF9, GDNF, GEM, GFI1, GFPT1, GFPT2, GGA2, GGH, GGT7, GIGYF2, GJA3, GJB6, GJC1, GKAP1, GKN1, GLB1, GLB1L, GLDC, GLP1R, GLRB, GLS2, GMCL1, GNB3, GNE, GNG7, GOLGA1, GOLGA4, GOLGA6L9, GOLGA8A, GOLGA8B, GOT1, GP2, GPALPP1, GPAM, GPAT3, GPATCH2L, GPATCH8, GPC2, GPHN, GPR135, GPR155, GPR157, GPR179, GPR180, GPR3, GPR63, GPR75, GPRASP1, GPRASP2, GPRIN3, GPSM2, GPT2, GPX8, GREB1L, GRIN2B, GRPEL2, GSAP, GSE1, GSPT2, GSTA4, GSTM2, GSTM4, GTF2A1, GTF2H3, GTF3C1, GTPBP2, GTSE1, GXYLT1, H1-0, H2AC11, H2BC3, H3C10, H4C16, H4C5, H4C8, HACE1, HAL, HAP1, HASPIN, HAUS3, HAUS4, HDAC4, HDAC6, HEATR5A, HEATR5B, HECTD1, HECTD4, HELB, HELZ, HEMK1, HERC1, HERPUD1, HESX1, HEXD, HFE, HGD, HHIP, HIF1AN, HIP1, HIPK1, HIPK2, HK2, HLCS, HLTF, HMBOX1, HMGCR, HMGXB4, HMMR, HNRNPH1, HNRNPH3, HNRNPU, HOMER1, HOMER2, HOOK1, HOOK3, HP1BP3, HPS3, HS6ST2, HSF4, HSPA13, HSPA4L, HTT, HUWE1, HYOU1, IARS1, IBTK, ICAM5, IFFO1, IFRD1, IFT80, IGFBP1, IGFBP3, IGFBPL1, IGFN1, IGSF9B, IL10RA, IL11RA, IL18BP, IL1B, INA, INCENP, INHA, INHBE, INKA2, INPP5B, INPP5J, INTS2, INTS3, INTS6, INTU, INVS, IPMK, IPO7, IQGAP3, IREB2, IRF2BP2, IRS1, ITGA10, ITGA2B, ITGA6, ITGA7, ITGB1BP2, ITGB2, ITIH4, ITPR1, ITPR2, ITPRIP, ITPRIPL1, IZUMO1, IZUMO4, JMJD7-PLA2G4B, JMY, JUN, KANK3, KAT2A, KAT6A, KAT6B, KATNAL2, KAZALD1, KBTBD6, KBTBD7, KCNAB2, KCNC3, KCNH2, KCNH3, KCNH8, KCNIP2, KCNJ5, KCNJ9, KCNK13, KCNMB4, KCNQ1, KCTD15, KDM4C, KDM5C, KDM7A, KDR, KHDRBS3, KHNYN, KIAA0586, KIAA1549L, KIAA1958, KICS2, KIF11, KIF14, KIF15, KIF18B, KIF1A, KIF1B, KIF20A, KIF20B, KIF21B, KIF23, KIF27, KIF3A, KIF4A, KIF5C, KIFC1, KIT, KLF15, KLF4, KLF9, KLHDC1, KLHL15, KLHL17, KLHL24, KLHL27, KLHL29, KLHL3, KLHL42, KLK1, KLK6, KLK7, KMT2A, KMT2C, KMT2D, KNDC1, KNL1, KNTC1, KPNA5, KREMEN1, KRT13, KSR1, KSR2, KYAT1, L3MBTL1, LAMA5, LAMB1, LAMB2, LAMP3, LAMP5, LARGE2, LARP1, LARP1B, LARS1, LATS1, LBR, LCN12, LCOR, LDLR, LDLRAD1, LEMD1, LENG8, LETMD1, LGALS12, LGR4, LGR5, LHFPL2, LIF, LIFR, LIG3, LIMD1, LIN52, LINC02210-CRHR1, LIPG, LIX1L, LMAN1, LMBRD2, LMNTD2, LMO7, LNP1, LNPEP, LONRF1, LONRF2, LOXL2, LPCAT1, LPIN1, LPIN3, LRAT, LRBA, LRCH1, LRCH3, LRIG1, LRIT3, LRP5, LRP6, LRP8, LRPPRC, LRRC2, LRRC39, LRRC8C, LSMEM1, LSMEM2, LTB4R, LTN1, LUC7L3, LURAP1, LURAP1L, LY6G5B, LY75-CD302, LYG1, LYRM7, LYRM9, LYST, LYZ, M1AP, MACF1, MAJIN, MAMDC4, MAN1A2, MAN2A1, MAN2A2, MAN2C1, MANEA, MAOB, MAP2, MAP2K6, MAP3K20, MAP3K9, MAPK8IP3, MAPKBP1, MAPT, MAST1, MAT2A, MATCAP2, MAVS, MBNL2, MBTPS2, MC1R, MCCC1, MCM6, MCM8, MCMDC2, MDC1, MDM4, MDN1, ME1, MED12, MED13, MED13L, MED23, MEIOC, MERTK, METTL25B, METTL27, METTL3, MGA, MGAM2, MGAT5, MIA3, MIB1, MID2, MINAR1, MINDY2, MIOX, MKI67, MKNK2, MLH3, MLXIPL, MMP25, MOCOS, MON2, MORC4, MORN4, MOSMO, MOSPD2, MPHOSPH8, MPHOSPH9, MRE11, MRI1, MRNIP, MROH7, MRTFB, MSH5, MSH6, MSI2, MSMB, MSS51, MST1, MTARC2, MTCL2, MTHFD1L, MTHFD2, MTHFR, MTX3, MUC21, MUC5AC, MUC5B, MUC6, MUTYH, MYBPC1, MYCBP2, MYEF2, MYH10, MYH3, MYH7B, MYO10, MYO15A, MYO18A, MYO5C, MYO9A, MYOF, MYSM1, NAAA, NAB1, NALCN, NALF2, NAPB, NARS1, NARS2, NAV2, NBAS, NBEAL1, NBEAL2, NCAPD2, NCAPD3, NCAPH, NCEH1, NCKIPSD, NCOR1, NCR3LG1, NDC80, NDST2, NEBL, NEDD4, NEFH, NEFL, NEFM, NEIL3, NEK1, NEK2, NEK4, NEK6, NEK9, NELL1, NEMP1, NETO2, NEU3, NEURL4, NF1, NFAT5, NFATC2IP, NFATC4, NFE2, NFE2L1, NFIC, NFIL3, NFRKB, NFXL1, NHLRC2, NIBAN1, NICN1, NID1, NISCH, NKD2, NKPD1, NKTR, NKX6-1, NLGN2, NLGN3, NNT, NOM1, NOS1AP, NOTCH1, NOXRED1, NPC1, NPDC1, NPHP3, NPHP4, NPR2, NPTX2, NR2C2, NR4A1, NRBP2, NRTN, NSD2, NSUN6, NT5DC3, NT5M, NTF3, NTRK2, NTSR1, NUCB2, NUDT12, NUDT13, NUDT4, NUF2, NUP188, NUP210, NUP58, NUP62CL, NUPR1, NWD2, NXF1, NXN, OGA, OGT, OLFM4, OMA1, OMP, ONECUT3, OSBPL6, OSMR, OTUD3, P2RX5, P2RX6, P2RY1, P3H1, P3H3, P4HA1, PABIR2, PABPC1L, PACSIN1, PAIP2B, PALD1, PAN2, PAQR3, PAQR6, PASK, PATJ, PATL1, PATL2, PAXBP1, PBK, PBX4, PC, PCDH7, PCDH9, PCF11, PCK2, PCNX1, PCP2, PCSK9, PCYOX1L, PCYT1B, PDCD7, PDE11A, PDE3B, PDE4C, PDGFRL, PDIA2, PDIA4, PDK3, PDP2, PDPR, PDZD8, PEAR1, PEG10, PER2, PER3, PEX1, PEX6, PFKFB2, PFKFB4, PFKM, PFN2, PGAP1, PGBD4, PGC, PGM3, PHC3, PHF3, PHF8, PHGDH, PHIP, PHKA1, PHKA2, PHKG1, PHLDA1, PHLPP2, PHYHIPL, PHYKPL, PIDD1, PIF1, PIGL, PIK3C2A, PIK3CB, PIKFYVE, PILRB, PIP5K1B, PIP5KL1, PJVK, PKD1, PKD2, PKDCC, PLA2G2A, PLA2G4B, PLA2G6, PLAAT5, PLAGL1, PLB1, PLCB4, PLCXD1, PLEKHA8, PLEKHB1, PLEKHD1, PLEKHG4, PLEKHH1, PLIN1, PLIN4, PLIN5, PLK4, PLXNA3, PM20D2, PMFBP1, PMM1, PMP22, PMS1, PNISR, PNN, PNPLA3, POFUT4, POGZ, POLE, POLG, POLG2, POLH, POLI, POLK, POLN, POLQ, POLR1A, POLR2A, POMK, POU2AF1, POU2AF3, PPARA, PPARGC1A, PPAT, PPFIA4, PPM1E, PPM1J, PPM1K, PPM1L, PPP1R10, PPP1R15B, PPP1R16B, PPP1R1B, PPP1R3E, PPP2R2C, PPT2, PPTC7, PRAF2, PRC1, PRDM1, PRDM15, PRDM16, PREPL, PRKAA2, PRKAR2A, PRKCA, PRKCE, PRKCG, PRKDC, PRKN, PRKX, PRLR, PRNP, PROCA1, PROX1, PRP4K, PRPF39, PRPF8, PRPH2, PRPS2, PRR11, PRR14L, PRRC2A, PRRC2B, PRRC2C, PRRT1, PRSS1, PRSS2, PRSS21, PRSS3, PRSS33, PRSS53, PSAPL1, PSAT1, PSD, PSD3, PSIP1, PSPH, PSRC1, PTAR1, PTCD3, PTCH2, PTP4A1, PTPDC1, PTPN14, PTPN22, PTPRJ, PTPRM, PTPRN2, PTPRZ1, PUS7L, PYCR1, PYGB, PYGM, PYROXD2, QRICH2, QSER1, QSOX2, R3HDM2, RAB26, RAB39B, RAB3A, RAB3B, RAB3GAP2, RABGAP1, RACGAP1, RAD50, RAD51AP2, RAD51B, RAD52, RAD54L, RAD54L2, RALGAPA1, RALGAPA2, RALGPS1, RAPGEF6, RASD1, RASIP1, RB1CC1, RBAK, RBCK1, RBL1, RBL2, RBM15, RBM26, RBM33, RBM39, RBM41, RBM44, RBM6, RC3H2, RCAN1, RCBTB1, RCCD1, RDH16, RDM1, REEP2, REG1A, REG3A, REL, REV3L, RFC1, RFESD, RFX3, RFXAP, RGL3, RGMB, RGP1, RGS11, RGS5, RHBDD1, RHBDL1, RHEBL1, RHOBTB3, RIBC2, RIC1, RLF, RNF112, RNF125, RNF145, RNF152, RNF207, RNF39, RNF43, RNPC3, ROCK2, RORA, RPAP1, RPRD2, RPS6KA2, RPS6KA5, RPS6KL1, RRAGD, RRBP1, RRM2, RSKR, RSRP1, RTL5, RTTN, RUNX2, S1PR4, SACK1D, SAPCD1, SATB2, SAXO4, SBF2, SBNO1, SCARA3, SCART1, SCD, SCML1, SCML2, SCN4A, SCNN1D, SEC14L1, SEC14L5, SEC16A, SEC16B, SEC24A, SEC24C, SEC24D, SEC31B, SECISBP2, SEL1L, SEL1L3, SEMA3F, SEMA3G, SEMA4F, SEMA5A, SEPTIN14, SEPTIN3, SERINC5, SERPINA3, SERPINA5, SERPINB9, SERPINF1, SERPINI1, SERTAD2, SESN2, SETD5, SF3B1, SFMBT2, SFXN1, SGO1, SGO2, SH2B3, SH2D6, SH2D7, SH3BGR, SH3BP2, SH3D19, SH3GL2, SH3PXD2A, SH3TC2, SHCBP1, SHH, SHISA6, SHMT2, SHOC1, SHPRH, SIAE, SIGLEC6, SIK2, SIRT1, SIX1, SIX4, SKA1, SKIC2, SKIC3, SLAIN1, SLC13A3, SLC16A1, SLC16A10, SLC16A13, SLC16A14, SLC19A3, SLC1A2, SLC1A4, SLC1A5, SLC23A2, SLC23A3, SLC24A1, SLC25A12, SLC25A25, SLC25A27, SLC25A35, SLC25A36, SLC25A41, SLC26A6, SLC26A9, SLC27A1, SLC28A3, SLC2A10, SLC2A11, SLC30A1, SLC31A1, SLC33A1, SLC34A2, SLC35B4, SLC35F3, SLC35F5, SLC35G2, SLC38A1, SLC38A11, SLC38A2, SLC38A3, SLC39A8, SLC3A2, SLC41A1, SLC43A1, SLC45A1, SLC50A1, SLC52A3, SLC5A3, SLC67A2, SLC6A12, SLC6A16, SLC6A3, SLC6A9, SLC7A1, SLC7A11, SLC7A5, SLC9A2, SLC9A3, SLC9A4, SLC9A5, SLC9D1, SLCO1B3, SLCO4A1, SLCO4C1, SLF2, SLFN11, SLFN13, SLIT3, SLK, SLX4, SLX4IP, SMAD5, SMC1A, SMC1B, SMC4, SMC5, SMC6, SMCHD1, SMCR8, SMG1, SMIM10L2A, SMIM10L2B, SMKR1, SMO, SMOC1, SNAPC3, SNCA, SND1, SNED1, SNRNP48, SNTB1, SNTB2, SNX25, SNX32, SOBP, SOCS2, SOCS3, SOCS7, SOHLH2, SON, SORBS1, SOX13, SOX5, SOX8, SOX9, SP1, SPAG4, SPAG5, SPAG8, SPART, SPATA13, SPATA25, SPEN, SPG11, SPIN3, SPINK4, SPIRE1, SPNS2, SPRY1, SPRY2, SPTB, SRCAP, SRCIN1, SRD5A1, SREBF2, SREK1, SRGAP3, SRRM1, SRRM2, SRSF11, SS18L1, ST3GAL1, ST3GAL3, ST3GAL6, ST6GALNAC3, ST8SIA6, STAC3, STAG3, STARD4, STARD9, STC1, STC2, STEAP2, STK26, STK36, STKLD1, STOX1, STOX2, STRIP2, STX16, STX1B, STX3, STXBP1, SUGP2, SULT1C2, SULT1C3, SUN1, SUZ12, SV2A, SYCE2, SYCP2, SYCP2L, SYNE2, SYNE3, SYNGR3, SYNPR, SYT11, SYT9, SYTL4, SYTL5, SZT2, TAF1, TAF3, TANC1, TARBP1, TARS1, TAS2R14, TAS2R5, TASOR2, TBC1D14, TBC1D20, TBC1D24, TBC1D31, TBC1D4, TBC1D5, TBC1D8, TBC1D8B, TBCK, TBL1X, TBX3, TBXAS1, TCEA1, TCN1, TCP10L, TCP11L2, TDRD6, TEKT4, TEKTIP1, TENM4, TENT4B, TENT5B, TENT5C, TEP1, TERB1, TERT, TESK2, TEX15, TEX22, TF, TGFBR3, TGOLN2, THBS3, THNSL1, THOC2, TIA1, TIAM1, TICAM2, TICRR, TIFA, TIRAP, TKFC, TKT, TLE6, TLR5, TLR9, TMBIM6, TMC5, TMED7-TICAM2, TMED8, TMEM116, TMEM120B, TMEM131L, TMEM132B, TMEM143, TMEM161A, TMEM161B, TMEM170A, TMEM170B, TMEM176A, TMEM176B, TMEM178A, TMEM209, TMEM213, TMEM231, TMEM254, TMEM255A, TMEM268, TMEM38A, TMEM38B, TMEM80, TMEM8B, TMEM94, TMOD1, TMOD4, TMPPE, TMPRSS2, TMPRSS5, TMTC2, TNFRSF10B, TNFSF15, TNFSF4, TNIK, TNKS, TNKS2, TNNI3K, TNNT2, TNRC6A, TNRC6C, TNS4, TOP2A, TOP3A, TP53BP1, TPCN1, TPP1, TPPP, TPX2, TRABD2A, TRABD2B, TRAF5, TRERF1, TRIB3, TRIL, TRIM17, TRIM33, TRIM52, TRIM56, TRIM66, TRIM69, TRIP11, TRMT13, TROAP, TRPM5, TRRAP, TSC1, TSC22D1, TSEN15, TSHZ2, TSPAN33, TSPAN5, TSPYL2, TSPYL5, TTBK2, TTC14, TTC17, TTC21B, TTC3, TTC39B, TTF2, TTK, TTLL10, TTLL13, TTLL3, TTLL6, TTPA, TUBE1, TUBGCP4, TUBGCP6, TUT4, TWSG1, TXLNG, TXNDC16, TXNRD3, UAP1L1, UBAP1L, UBE2O, UBN2, UBR3, UBR4, UBXN2B, UBXN7, UCHL1, UCN, UFL1, UGGT2, UGT8, UHRF2, ULBP1, ULK2, UNC5B, UNC93A, URB1, USF3, USO1, USP13, USP28, USP34, USP36, USP37, USP44, USP45, USP49, USP53, USPL1, UVSSA, VAMP1, VARS2, VASH1, VEGFA, VHL, VLDLR, VPS13D, VPS8, VSIG1, VSNL1, VWA5B2, VWA8, WASF1, WASF3, WBP2NL, WDFY2, WDHD1, WDR19, WDR27, WDR31, WDR59, WHRN, WNK1, WNK4, WRN, WSB1, WSCD1, WWC3, XBP1, XKRX, XPC, XPO1, XPO4, XPOT, XRCC2, XYLB, YARS1, YBX2, YEATS2, YJEFN3, YLPM1, YOD1, YPEL1, YY2, ZBED3, ZBED6, ZBTB10, ZBTB11, ZBTB21, ZBTB25, ZBTB26, ZBTB37, ZBTB40, ZBTB41, ZC3H13, ZC3H6, ZC3HAV1L, ZCCHC14, ZCCHC24, ZCWPW2, ZDBF2, ZDHHC11, ZFC3H1, ZFHX3, ZFP69B, ZFP82, ZG16B, ZGRF1, ZKSCAN1, ZKSCAN2, ZKSCAN8, ZMIZ1, ZMYM1, ZMYM3, ZNF106, ZNF107, ZNF141, ZNF169, ZNF215, ZNF217, ZNF236, ZNF24, ZNF248, ZNF25, ZNF273, ZNF275, ZNF280B, ZNF280C, ZNF284, ZNF292, ZNF318, ZNF334, ZNF337, ZNF354B, ZNF354C, ZNF37A, ZNF391, ZNF397, ZNF404, ZNF418, ZNF431, ZNF445, ZNF449, ZNF451, ZNF454, ZNF460, ZNF483, ZNF503, ZNF514, ZNF518A, ZNF518B, ZNF519, ZNF573, ZNF589, ZNF626, ZNF678, ZNF692, ZNF695, ZNF699, ZNF70, ZNF711, ZNF714, ZNF717, ZNF75D, ZNF785, ZNF791, ZNF808, ZNF83, ZNF841, ZNF862, ZNF883, ZNRF3, ZRANB2, ZRANB3, ZSCAN18, ZSCAN30, ZXDC

Column: jci-136-194395-s125.xlsx-Top20marker_in_acinar_tumor-gene
Genes (169): ACOXL, ADAM12, ADAMTS12, AGR2, AKR1B10, AKT3, ALDH1A1, ANKRD1, ANOS1, ANPEP, ANTXR1, ANXA10, APBB1IP, AQP3, ATP10B, ATP5F1E, ATP8A1, B3GNT5, BACH2, BCAS1, C4BPB, CA2, CASR, CCN2, CCNA2, CD55, CDCA2, CDH17, CDHR2, CDHR5, CEACAM1, CEACAM5, CEACAM7, CENPF, CEP55, CFTR, CHST11, CKAP2L, CLSPN, COL1A1, COL4A1, COL4A5, COL5A1, COL6A1, COL6A2, COL8A1, CSTB, CXCL6, CXCL8, CYP2S1, DHRS9, DKK1, DSC3, DTL, E2F8, EPHA4, ESCO2, F5, FAM111B, FBXL20, FERMT1, FN1, FXYD3, GCNT3, GPRC5B, GRB10, H1-3, H1-5, H2BC5, H3C3, HS3ST2, IGFBP1, IL1R1, IRF1, ITGAV, JUND, KCNE3, KCNJ15, KCNQ5, KIF26B, KIF2C, KIRREL3, KLF3, KRT13, KRT4, KRT5, KRT81, LIMCH1, LMO4, LSAMP, LY6D, LYPD6B, LYZ, MAP1B, MAPRE3, MCC, MGAM2, MKI67, MMP7, MT-ATP6, MT-CO3, MT-ND1, MUC13, MUC16, MUC6, MUCL3, MYBL2, MYO7B, NIBAN1, NRG1, NTS, PADI1, PHLDB2, PLAU, PLD1, PRDM1, PRKDC, PRSS12, PSCA, PTPRN2, PTPRS, PVR, RAB31, RBMS3, REG4, RERG, RETREG1, RND1, RPS6KA5, RRM2, S100A2, SACK1A, SACK1E, SCD, SCTR, SEMA6A, SFTA2, SHCBP1, SLC12A2, SLC28A3, SLC35F3, SLC3A2, SLC49A4, SLC4A4, SLC5A1, SLC7A5, SMIM31, SORCS2, SORL1, SPARC, ST6GALNAC1, STOM, SYNE1, TCP11L2, TENM2, TFF1, TFF2, TFF3, TFPI2, TMPRSS2, TNFRSF11B, TOP2A, TP63, TPX2, TRIM31, UGT2A3, VCAN, XDH, ZPLD1

Column: jci-136-194395-s125.xlsx-Top20marker_in_organoid_sample-gene
Genes (168): ABO, ACSS2, AJAP1, APOL1, ARHGEF4, ARHGEF40, ASPM, ATP10B, ATP13A4, BCAS1, BIRC5, BMP2, BNIP5, BPIFB1, BTBD16, BUB1, CADM2, CCDC183, CCNA2, CCNB1, CCNB2, CCNE2, CD74, CDC20, CDC45, CDH17, CDH4, CDKN2B, CDT1, CEACAM5, CELF2, CENPF, CEP55, CSGALNACT1, CYP2C9, DAB2, DAPK2, DEPDC1, DNAH11, DTL, E2F1, E2F2, ELFN2, EXO1, EYA4, FAM111B, FMOD, FRY, GINS2, GLP1R, GP2, H1-1, H1-3, H1-5, H2AC12, H2AC13, H2AC14, H2AC4, H2AC8, H2BC10, H2BC13, H2BC14, H2BC17, H2BC7, H2BC8, H3C10, H3C2, H3C3, H3C4, H3C7, H4C6, HDAC9, HDGFL3, HMMR, HUNK, IFI6, IL33, KIF14, KIF20A, KPNA2, KRT20, LBH, LIMCH1, LMCD1, LRP4, MCM10, MCM5, MCTP1, MKI67, MME, MMP1, MMP16, MMP7, MUC13, MUC17, MUC3A, MUC4, MX2, MYBPC1, MYO7B, NCKAP5, NDRG1, NEK2, NELL1, NEURL1B, NKD1, NR0B2, ORC1, PADI1, PARM1, PDGFA, PGC, PIF1, PIMREG, PLA2G4C, PLA2R1, PLEKHG7, PLK1, PMFBP1, POU5F1B, PPFIA4, PPP1R1B, PRR11, PSRC1, PTCHD4, PTPN22, PTTG1, RAD51, RASGRF2, REG1A, RNF183, ROR2, SAPCD2, SCAMP5, SGO2, SH3GL3, SHC2, SHISA6, SLC2A3, SLC9A3, SLCO1B1, SNCG, SNRPN, SPATA18, ST6GALNAC5, STK32B, STYK1, SULF2, SYNPR, SYT11, SYT14, TCN1, THBS1, TMCC3, TNFAIP2, TONSL, TOP2A, TPX2, TROAP, TRPV6, UBE2C, UGT2B15, UHRF1, UNC93A, WDR76, XRCC2, ZNF367, ZNF804A

Column: jci-136-194395-s126.xlsx-Supplementary_Table_6-Unnamed_1
Genes (23): ANXA8L1, AREG, CST6, DHRS9, FGFBP1, GPR87, KRT15, KRT17, KRT6A, KRT6C, KRT7, LEMD1, LY6D, S100A2, SACK1A, SCEL, SERPINB3, SERPINB4, SLC2A1, SPRR1B, SPRR3, TNS4, VGLL1

Column: jci-136-194395-s126.xlsx-Supplementary_Table_6-Unnamed_3
Genes (23): AGR2, AGR3, ANXA10, BTNL8, CDH17, CEACAM6, CLRN3, CTSE, CYP3A7, FAM3D, KRT20, LGALS4, LYZ, MYO1A, PLA2G10, REG4, SPINK4, ST6GALNAC1, TFF1, TFF2, TFF3, TSPAN8, VSIG2

Column: jci-136-194395-s126.xlsx-Supplementary_Table_6-Unnamed_5
Genes (99): ABL2, ACTN1, ADAMTS9, ANKRD1, ASAP1, AXL, BCAR3, BCAT1, CADM1, CALD1, CAV1, CAVIN1, CCN1, CCN2, CD44, CDK14, CDK6, CHST11, CLIP4, COL4A1, COL4A2, CREB5, CXCL8, DCBLD2, DCDC2, DNAH14, DTNB, EDIL3, ELK3, ENC1, EPHA4, EPHB2, ETS1, F3, FERMT1, FLNA, FRMD6, FSTL1, FYN, GLCCI1, GLI2, GRB10, HMGA1, HMGA2, HS3ST2, ITGB8, KLHL5, KRT17, KRT7, LAMB1, LAMC1, LBH, LPCAT2, LRMDA, MELTF, MMP7, MSN, MYADM, MYLK, NAV2, NCALD, NEGR1, PALLD, PAWR, PEA15, PEG10, PHLDA1, PHLDB2, PIEZO1, PLAU, PRSS23, PVR, RIGI, RUNX1, SEMA7A, SERPINB2, SERPINE1, SH3PXD2B, SLAMF7, SLC2A1, SLC35F3, SLC7A5, SORBS2, STARD13, SYNE1, TANC2, TGFBR1, TGM2, THBS1, TM4SF1, TMCC1, TNFAIP8, TRIO, UBASH3B, UBE2E2, VCAN, VGLL3, VTCN1, ZPLD1

Column: jci-136-194395-s126.xlsx-Supplementary_Table_6-Unnamed_7
Genes (208): ABL2, ADAMTS4, ALDH1A3, AMD1, APOC1, APOD, APOE, AREG, ARID5B, ARL4A, ATF3, ATP1B3, ATP6V0C, B4GALT1, BAIAP2, BAZ1A, BTG3, BZW1, C11orf96, C2, C2CD3, C3, C4A, C7, CAVIN3, CCDC71L, CCDC80, CCN1, CCN2, CCNL1, CCT2, CDKN1A, CEBPB, CFB, CFI, CHD1, CLEC11A, COL6A1, CRABP2, CREM, CRISPLD2, CXCL12, CYCS, CYP1B1, DDX21, DDX3Y, DUSP1, DUSP5, DYRK3, EFEMP1, EGR1, EGR3, EIF3A, EIF3J, EIF4A1, EIF4A3, EIF5A, ELL2, EMILIN1, EMP1, ERRFI1, ETF1, FBLN1, FBXO32, FBXO48, FGF7, FOS, FOSB, FOSL1, FRZB, GEM, GFPT2, GPC3, GPNMB, GPRC5A, GSPT1, HAS1, HAS2, HNRNPAB, HNRNPU, HOMER1, HSPA9, HSPE1, HSPH1, HTRA3, ICAM1, ID4, IGF1, IGFBP2, IL1R1, IL6, JUNB, JUND, KDM6B, KLF2, KLF4, KLF6, KLF9, KPNA2, LBH, LIF, LMNA, LOC102724594, LRRC59, LRRFIP1, LXN, MAFF, MARCKSL1, MAT2A, MCL1, MEDAG, MEST, MFAP4, MLF1, MLLT11, MMP19, MMP2, MYADM, MYC, MYH11, MYLK, NAMPT, NBL1, NECTIN2, NFATC1, NFATC2, NFE2L2, NFKBIA, NNMT, NOLC1, NOP16, NOTCH3, NR2F2, NR4A1, NR4A2, NR4A3, OGN, PDGFRB, PDLIM3, PDPN, PFDN2, PHLDA1, PIM1, PIM3, PLA2G2A, PLAUR, PNRC1, PPP1R14A, PPP1R15A, PPP1R15B, PTGIS, PTPN1, RAB3B, RABGEF1, RANBP2, RARRES1, RDH10, REL, RGCC, RGS2, RHEB, RND3, SAT1, SDCBP, SELENOK, SELENOP, SEMA6A, SERPINE1, SERTAD1, SFPQ, SFRP2, SGK1, SLC19A2, SLC20A1, SLC3A2, SLC43A2, SOCS3, SOD2, SPON2, SPP1, STEAP1, STRAP, STX4, SYAP1, TF, TFPI2, TGIF1, THBS1, TM4SF1, TOP1, TPBG, TRIB1, TSC22D2, TUBA1C, TUBB2A, TUBB4B, TWIST1, U2AF1, UAP1, UGCG, UGDH, VEGFA, VMP1, WTAP, XBP1, YBX3, YWHAG, ZFP36

Column: jci-136-194395-s126.xlsx-Supplementary_Table_6-Unnamed_10
Genes (61): ADD3, ADH1B, ALDH1A1, APOD, ASPN, C1R, C1S, C3, C7, CCDC80, CD302, CFD, CLEC11A, COL6A3, CTSC, CTSK, CXCL12, CYBRD1, CYP1B1, DCN, DPT, EFEMP1, ENG, F2R, FBLN1, FBLN5, GAS6, GGT5, GLUL, GPC3, GPNMB, HTRA1, LRP1, LUM, MFAP4, MMP2, MOXD1, MXRA8, OGN, OLFML3, PCOLCE, PDGFRA, PLTP, PLXDC2, PRELP, PTGDS, RARRES1, RARRES2, S100A13, SCPEP1, SELENOP, SERPINF1, SFRP2, SFRP4, SPRY1, SRPX, TINAGL1, TMT1A, TSHZ2, TXNIP, VCAN

Column: jci-136-194395-s126.xlsx-Supplementary_Table_6-Unnamed_13
Genes (72): ATP6V0C, FAU, KPTN, LAMTOR1, LAMTOR4, LAMTOR5, RPL10, RPL10A, RPL12, RPL13, RPL13A, RPL14, RPL17, RPL18, RPL18A, RPL19, RPL21, RPL22, RPL23A, RPL24, RPL26, RPL26L1, RPL27A, RPL28, RPL29, RPL30, RPL31, RPL32, RPL34, RPL35, RPL35A, RPL36, RPL36A, RPL36AL, RPL37, RPL37A, RPL38, RPL39L, RPL41, RPL6, RPL7, RPL7A, RPL8, RPL9, RPLP0, RPLP1, RPLP2, RPS10, RPS11, RPS12, RPS15, RPS15A, RPS16, RPS17, RPS19, RPS2, RPS20, RPS21, RPS23, RPS24, RPS26, RPS27, RPS27A, RPS28, RPS29, RPS3A, RPS4Y1, RPS5, RPS7, RPS9, RPSA, SLC38A9
